Paper: PMC7532821
Gene lists read by software from the paper's tables and supplementary files (Rummagene). Names were converted to human gene symbols, whatever the organism studied; row order is not kept.

Column: ABR-9-25.nxml--Gene
Caption: cases.[25] To date, heterozygous mutations in 14 genes have been reported for MODY subtypes [**Table 4**]  Molecular and clinical characteristics of maturity-onset diabetes of the young subtypesHNF4AGCKHNF1AIPF1/PDX1NEUROD1KLF11CELPAX4INSBLKABCC8KCNJ11APPL1
Genes (12): ABCC8 APPL1 BLK CEL GCK HNF1A HNF4A INS KCNJ11 KLF11 NEUROD1 PAX4
